Paper: PMC10975946
Gene lists read by software from the paper's tables and supplementary files (Rummagene). Names were converted to human gene symbols, whatever the organism studied; row order is not kept.

Column: pharmaceuticals-17-00322.nxml-Table_3-Gene
Genes (10): BACH1, CAT, GCLC, GCLM, GPX1, HMOX1, NOX4, SIRT1, SOD2, SOD3
